Gene lists read by software from the paper's tables and supplementary files (Rummagene). Names were converted to human gene symbols, whatever the organism studied; row order is not kept.

Genes (6): IL2RA, CLEC16A, CD226, IL7R, CD58, GPC5
Column: AIAN-12-206.nxml--Implicated_gene
Caption: Glypican-5 (GPC5) locus was suggested, and further supported in an additional 974 US cases. **Table 1**  Established multiple sclerosis non-MHC risk allelesIL7RIL2RCLEC16ACD226CD58GPC5

Paper: PMC2824946
